Source: Rummagene, which extracts columns of genes from supplementary tables. Genes are given as human symbols even where the study used another organism, and not in the table's order.

Genes (24): ADAM22 AGR3 CANT1 CD300LF CD79B CDH17 CRTAM CTSC DDR1 EFNA4 EPHB6 FABP9 FLRT2 HSP90B1 IL6R LTA4H MATN3 NCR1 NGF SLAMF8 SPINK5 TNFSF11 UNC5C WAS
Column: cancers-14-03261.nxml--Proteins
Caption: phase, 27 proteins were nominally significantly associated with CRC risk in the multivariable models (**Table 2**)  Associations between selected protein markers and colorectal cancer riskOR (95% CI) aADAM22AGR3Beta-NGFCANT1CASP-8CD79BCDH17CLM-1CRTAMCTSCDDR1EFNA4EPHB6FABP9FLRT2HSP-27HSP90B1IL-6RALTA4HMATN3NCR1SLAMF8SPINK5TRTRANCEUNC5C bWAS

Paper: PMC9265260
